Paper: PMC5545732
Source: Rummagene, which extracts columns of genes from supplementary tables. Genes are given as human symbols even where the study used another organism, and not in the table's order.

Column: tp2016268a.nxml--Genes
Caption: as per the manufacturer’s instructions. Quantitative PCR was performed using the primers listed in **Table 1**  Primer sequencesTP53ESR2EGR1BDNFSMAD1NEUROD1
Genes (6): BDNF, EGR1, ESR2, NEUROD1, SMAD1, TP53
